Gene lists read by software from the paper's tables and supplementary files (Rummagene). Names were converted to human gene symbols, whatever the organism studied; row order is not kept.

Genes (7): BIRC2, CASP3, BIRC3, GAPDH, BMI1, BIRC5, CASP10
Column: JCSM-10-536-s001.doc-0-Supplementary_Table_1
Caption: California, San Diego, CA, USA. Sequence information of these primers is described in Table **S1**  Table S1. Primers used for quantitative real time PCR analysis. Table S2. Correlation between body composition and sex in colorectal cancer patients  Click here for additional data file

Paper: PMC6596405
